Paper: PMC9151768
Source: Rummagene, which extracts columns of genes from supplementary tables. Genes are given as human symbols even where the study used another organism, and not in the table's order.

Column: 41467_2022_30531_MOESM11_ESM.xlsx-OLIG_pool-Unnamed_12
Caption: with double asterisks were deemed significant. Exact p values are provided in Supplementary Data **8**  Supplementary Data 8
Genes (577): PRPF39, POLR2F, DLG1, BTRC, ARMC8, INTS11, ZNF248, ATAD2B, SLC5A11, WDFY3, LANCL1, PHYHIPL, LRRFIP2, RBM26, PPP6R3, CPEB4, RAB6A, DSCAML1, SH3D19, ELN, FTO, TYRO3, UNK, DOCK10, CES4A, ZDHHC20, ZNF365, WDR20, TBC1D12, INPP1, SIK3, MAG, FEZ1, KANSL1, CHD1, ZNF439, PHLPP1, ZNF638, GPATCH8, SPG11, SNX1, NSD3, DIP2B, SYMPK, IST1, LDB3, SPOCK1, ADNP, DNM1, MAGI1, LRP1B, ZNF536, PHF14, SNX9, ENOSF1, ANK2, CFAP92, CNNM3, MAN2A1, NLGN1, PPM1H, CSMD1, RAB2A, RPS6KA2, TRPC4AP, PXK, HDHD2, ATE1, SPAG9, PLD3, GTF3C1, NCAM2, DLC1, FNBP1, BRSK1, HEPACAM, DST, COL4A5, BRD4, FGF12, USP54, ITCH, DIP2C, CRLF3, ZFR, KATNIP, FGF1, BTBD3, CSAD, DENND4A, NCOA1, AK3, SERINC5, KATNBL1, ARHGEF12, PAAF1, TNRC6A, ZCCHC7, ZSWIM6, ARID4A, DNM3, C11orf58, FAXDC2, ADARB2, MAPT, IL1RAPL1, PREX1, DLG2, MDM4, MATR3, DENND5A, UBA1, ANK3, ZFP41, KIF13A, CD46, CLMN, OPHN1, TMEM144, FRYL, UTY, ACYP2, ASAP1, GNAI1, LATS1, HIF3A, MICAL3, SIRT2, FRMD4B, CHN1, SHTN1, RAB11FIP3, SLC22A23, FHIT, YPEL2, DPH1, SGK1, CHD9, PWWP2A, CEP350, SAMD12, SLCO3A1, ABCA8, NFIA, RBM6, PALM2AKAP2, PLEKHG3, ST3GAL5, FN3K, NBAS, DPYSL5, KLHL42, VCAN, ZSCAN30, LSAMP, CYRIB, GCFC2, AGAP1, COMT, OSBP2, MOG, NDRG1, NLK, PKN2, TARS3, NPAS3, UNC5C, BPTF, ZFP14, ORC2, PICALM, SLC44A1, PPA1, YWHAQ, KCNMB4, PIGT, RAB40B, ATP1B1, PTK2, POC1B, TAB2, TMEM235, RCBTB1, GRIA4, TTLL7, CDH20, FBXO11, ATOSA, TRPS1, TMEM165, HELZ, MYO9B, GANC, CHKA, USP24, FA2H, SUN1, ARAP1, MTSS1, RPRD1A, ASH1L, NFIX, FAR1, SPPL3, TMTC4, RCAN2, NAPEPLD, CDK18, RBM39, RERE, SUPV3L1, MAGI2, TAF15, PTPRJ, DTD1, MTMR10, ARPP21, SEC14L5, PTP4A2, ZNF512, RYBP, PAFAH1B1, ITFG1, TMEM123, PLEKHH1, PPP6R2, TCF12, KMT2C, QKI, PIP5K1A, PKD2, MCM3AP, KIAA1755, C12orf76, FCHO1, ZKSCAN1, CEP97, CACNA2D1, ADGRB3, PLLP, LCOR, PSPC1, PDE8A, KLHL32, FBXL7, ELMO1, PAN3, OSBPL1A, LANCL2, TRIM9, APBB2, QDPR, USP48, NKAIN2, LRCH3, TM2D1, CARF, CPNE2, CEP192, KLC1, CPSF6, POLK, AGTPBP1, ZFAND3, ERBIN, TJP1, SLC25A27, APP, YY1AP1, AAK1, UBE3D, TTLL9, USP47, ZC3H14, CDK19, ATPSCKMT, VPS35L, TATDN1, LAMP2, CUEDC1, ANXA9, SOD2, FUT8, OGA, NLGN4Y, MOBP, XPC, CRYZL1, SEC31B, LARS1, LPGAT1, ADSS2, NECTIN3, PABPC1, SLC25A16, STARD9, CNOT2, NCAM1, RPL13, TECPR2, COBL, EHMT2, KANSL3, MYO1E, FYN, PSMD11, ANKRD13A, NINJ2, FRMD5, GPM6B, ATXN3, CNTNAP4, WWOX, RASGRF2, DOCK3, ARNT2, SLC1A3, HDAC5, EDIL3, TFCP2, TMEM260, FERMT1, INO80D, MTMR7, TAOK3, NSUN6, ARHGAP23, ANKIB1, SORT1, PCGF5, KIF1B, KCND2, P2RX7, MYO5A, HSP90AA1, TMEM63A, ZNF160, JMJD1C, CCDC7, RTN4, NRXN3, EPN2, PIP4K2A, THEM4, SMCHD1, TRIM2, APPL2, RBFOX1, TRAPPC6B, PKP4, DPYSL2, SEPTIN7, KLHL24, PLAAT3, TOP1, HMGB1, ANAPC5, SCD5, GLDN, SREBF2, MAP4K4, MYO1D, MADD, UBE3A, RMND5B, NCKAP1, HIP1, PSEN1, MINK1, RABGEF1, POLR2J3, SENP6, KCNIP4, YAF2, ZNF846, CADM2, ZMYM2, MAP4K5, PDCD6IP, IFIT3, SASH1, MASP2, ZNF232, BAZ2B, GSN, ENPP2, PDXDC1, RAB30, ARHGAP21, RNF170, TTC7A, MTUS1, ZNF429, ROBO1, SLC20A2, ZNF135, MDM2, PPM1B, KAT2B, SLC31A2, NASP, HHIP, EFHD1, SLCO1A2, N4BP2L2, TMC7, UBC, CCNY, MFSD11, GLOD4, OTUD7A, SGIP1, ABHD12, BAIAP2L2, PHC3, AKAP6, CDK6, IGF1R, ANKS1B, RECK, MARCHF1, SLC24A2, GNAI3, PACS2, CTNND2, TF, ACSL1, ZFYVE16, DYNC1I2, WSB1, FRRS1L, ANKRD17, MYO9A, EIF4G3, PRUNE2, LIMCH1, TUBB4A, NAPG, GGA1, RNF220, POGZ, PLPP1, MARK3, COG7, PLCL1, PREPL, ANKRD36B, RBM5, SKIC8, CLIP2, FMNL2, PTPRD, PCDH9, S100PBP, ZNF83, RNF130, GPRC5B, TUT4, RAPGEF5, SIL1, GAB1, PUM1, VPS39, ATXN10, MBTD1, ABCA5, JAK1, ERBB4, ADD1, PLPPR1, USP30, TOM1L2, CSRNP3, ZCCHC24, NALF1, C10orf90, SRCIN1, RASSF2, PPIG, WIPF1, TIA1, OSGEP, JAKMIP2, CNDP1, EPS15, SYNDIG1, PDE4B, NDUFA10, NDUFB1, ZNF84, SECISBP2L, KLHDC1, KAZN, HGSNAT, KIF2A, PEX1, RIC1, FAF1, MKLN1, WAC, PDS5A, ANKRD10, GIPC1, DNM2, ANKRD28, UBE2D3, DMTF1, TTYH2, CSPG5, PHLDB1, SRP54, LYRM7, TMCC1, ANKRD36, DOCK5, MBP, RBPJ, ZNF518A, PCSK6, MON2, CENATAC, DNAJC6, MTURN, CCDC88A, GAB2, HDAC11, HIPK2, HDAC8, NEGR1, CD22, RABL2A, DOCK4, PEX5L, TAF1, GRID1, USP4, CLASP2, ATP2A2, ARID4B, ERGIC3, PPP1R16B, LHFPL3, SRP9, MORF4L1, SYNJ2, TACC1, FNIP1, KCTD13, PAPOLA, LRRC8D, SAMD4B, TBC1D5, DYRK1A, TMTC2, TXNL1, RPAIN, EIF2B1, PRTFDC1, AOPEP, MAP7, CLDN11, PPA2, RAB7A, ZNF292, ZNF25, GNAQ, PTBP2, PLA2G4C, THADA, PPP2R2B, IDH1, RALGAPA1, CLHC1, GARNL3, DNAAF9, SHANK3, NUCKS1

Column: 41467_2022_30531_MOESM14_ESM.xlsx-Overlap_with_previous_edQTLs-edQTL_SNP
Caption: Max-edQTLs were examined for cellular specificity according to the aforementioned analyses. A total of 50**11**  Supplementary Data 11
Genes (293): TRIM65, HS1BP3, SLC20A2, TP53, RPL13, ARSA, YJU2B, FADS1, TNRC18, CSAD, NGEF, SLC25A23, ZNF141, KCNC3, SLC6A11, VPS4A, WDSUB1, MDM4, MASP2, CCDC124, PXK, MDM2, PRKCSH, BTBD7, CPPED1, PPFIA4, P2RX4, KCNAB1, SAR1A, PGM3, PGPEP1, TIMM10B, REEP2, HTR2C, SNAPC1, APAF1, TNFRSF25, NUP85, NDUFB1, ANAPC16, SLC35E2B, EIF2B5, GM2A, GGA2, MTCL2, TMEM278, RNF24, CDH15, ACBD7, PADI2, CFLAR, RFWD3, ANKRD16, NPTX1, CERCAM, GATD1, SLC35D4, TENT2, RAB36, PPIA, TPMT, STPG1, SFXN1, AFMID, TOMM40, PAICS, XIAP, C22orf23, SMPD4, TPRN, PPP6R2, ADAM19, CYCS, NQO2, PLEKHA2, UBE2D3, ANKH, DENND6A, MRPL52, ATG14, TRMT9B, SYP, DCAF16, MREG, C1GALT1, VPS53, SPTBN2, VHL, PLK5, CLPX, SRP9, PHACTR1, RBM39, NECAB2, USP33, CHURC1, ATM, UBA1, TAF13, ICOSLG, CTSB, SDHAF4, TRIM9, SMYD4, TXNDC15, MRTO4, SOAT1, CRLF3, HIF3A, NDUFS1, RPS20, PSMB2, UNKL, PLCXD1, RPL7L1, NOP58, SPON2, METTL6, H2AZ2, STON1, PKNOX1, UPF3A, ZBTB25, GPC1, PPP1R3E, TMEM170A, ZNF587, MICU1, SNX22, PLEKHB1, CACNG8, SMAD9, TMEM35A, PATJ, OGFOD3, TAF9B, CAMKK2, GFOD2, DRC3, SRCIN1, VMO1, RAB11FIP4, INPP5B, SIRAL2, MORN1, XPOT, SYNRG, MAPKAPK2, PGS1, NDUFA10, GATC, C15orf61, TIMM50, SPG7, ACP7, TIMM29, MPHOSPH8, FZD3, SNRPD3, DLG2, PEX26, CMC2, TMT1A, RARS2, CFD, SLC6A7, ICMT, PPP1R12B, GSR, SPTBN4, TRUB2, SPRYD7, PDE4DIP, ALDH7A1, RPL37A, NDE1, STRIP2, IL17RD, VPS41, NDRG2, GRIN2C, BORCS7, MCUR1, FGFRL1, JRK, RPL37, NIPA1, PHF7, CNDP1, ARPIN-AP3S2, NEIL1, CABP1, SPAG9, GLIPR1, DEGS1, ACER3, TIPE1, PGAM5, DFFA, ZNF554, MRPS10, DNM1, METTL2B, ARHGAP26, ZNF626, STK35, IDH2, CEP104, LSM11, PPIL2, RBBP4, TAPBP, SPRING1, TTC7A, PPM1K, HPCAL4, CDK20, MRI1, SEC16A, FRRS1L, DPH1, DHFR, ARRDC1, RBM8A, PEX1, SSH1, FAM20B, ULK1, ZNF7, TVP23C, ZSWIM1, PSIP1, MMP17, LZTS2, CDS2, TMEM120B, RAB2B, STEEP1, COQ4, TOR1B, RPAP2, NFAT5, CTSA, TOM1L1, PHACTR4, FHIP2B, GNE, OSGEP, IFNAR1, QTRT1, CEP170B, SPDYE3, H6PD, STX4, ZNF594, MED24, SSR3, ZNF83, MRPS21, NASP, PRODH, IL3RA, SFI1, INTS11, EIF3M, SEC14L1, ARHGAP24, ABHD11, RHBG, CYB5D2, TRIM66, RBM3, NUP43, CAPN9, WSCD2, SLC66A1, MRNIP, RCC1, GTF2H5, GK5, TATDN3, RSL1D1, DCUN1D4, SLC5A11, ITSN1, SELENOO, EIF2B1, GABRD, PLAC9, PMS2, CRTC1, SLC25A29, UCHL1

Column: 41467_2022_30531_MOESM6_ESM.xlsx-RBP_expression-Gene_symbol
Caption: variation. Differences between cell types had the largest genome-wide effect, explaining a median of ~8.**3**  Supplementary Data 3
Genes (470): FAM120C, SARNP, LIN28B, NPM3, RBMX, SRP54, SNRPD2, PRRC2B, ZFP36L1, NOL10, MTHFSD, MPHOSPH10, URB1, RBM10, MRPL43, IREB2, MTDH, ZC3H12B, SPATS2L, RNPC3, EFTUD2, CELF2, BYSL, PTBP2, NOP56, RBM18, HNRNPM, FASTKD3, HBS1L, LAS1L, MRPS7, CELF4, ZCRB1, SCAF11, RPL5, MAP4, LUC7L3, ZNF579, HNRNPA2B1, SRP19, SUPV3L1, RRP7A, RAVER2, NARS2, GUF1, ALKBH5, SPEN, RPS20, ENOX2, LARS2, HNRNPDL, MBNL3, NCBP2, MRPS21, RBM8A, MTIF2, ELAVL2, FXR1, MEX3D, RBM19, ACIN1, HNRNPA3, RBFOX3, AKAP1, UBA1, HNRNPLL, TCERG1, CELF3, DDX39A, SUGP2, GRWD1, ZNF385A, RBM24, PPIL4, U2SURP, MRPL40, LSM4, MRPS23, DAP3, ZCCHC17, MRPL20, SUB1, RPL10, EIF1, ZNF638, DHX30, SRSF6, NHP2, EEF1A2, ELAVL4, TDRKH, RPL31, MYBBP1A, DHX33, ZGPAT, RRP12, RPL35A, DDX43, CCNT2, WDR36, BOP1, NGDN, KHDRBS3, PRPF3, BMS1, ADAR, PPIE, RBM4B, RPL3, NUCLEOLIN, XRN2, TCOF1, R3HDM2, G3BP2, LARP4B, MOV10L1, TRIM56, HABP4, EBNA1BP2, RPL30, MTRF1L, RPL7A, NOVA2, PABPN1, POLDIP3, RBM39, PRPF31, RPL4, EIF4G1, MRPL9, TNPO1, SNRNP35, MRPS15, EIF2S2, SON, SAFB2, RPL10A, LARP1, GPATCH8, TSFM, LARP6, DALRD3, CPSF4L, UPF1, RPS14, NOL7, POPDC1, KHDRBS2, EIF4E2, THUMPD3, QKI, ZNF768, PARP12, GTPBP1, TEP1, CAPRIN2, EIF2AK2, UTP20, MARF1, RPL24, NOL8, SWT1, DDX27, RRS1, NCBP2L, DHX29, MYEF2, TRMT1, SND1, LSM5, SF3B2, RPL23A, RBMS1, STAU2, PUF60, FTSJ3, ZNF598, SUGP1, RPL37A, PRPF38B, RPSA, HNRNPH3, TARS2, MRM1, SRPK2, ADARB1, MRPL28, CWF19L2, HNRNPK, SRFBP1, TRUB2, POLR1G, POLR2G, PDCD11, ZC3HAV1, YTHDF3, CSDC2, RALY, CELF1, MEPCE, RPL15, AKAP8, CPEB1, CPSF4, DDX54, MRPS5, RPS3A, MFAP1, SAMD4B, MTRF1, KHSRP, EXOSC10, SFPQ, NELFE, TBL3, SNRPD3, SRSF4, CPEB4, DDX17, RBMS3, MKRN1, RARS2, SNRPB, RPS19BP1, FUS, DHX16, POLR2A, RPL17, ZC3H15, ZFR2, RPS2, R3HDM1, RPL22, RC3H1, LENG9, BRIX1, PES1, RAVER1, CEBPZ, SCAF4, HNRNPF, POLRMT, RBPMS, CSTF2T, EIF5B, RBM4, ASCC1, NOC3L, EIF1B, YTHDC2, MTPAP, SRSF12, TNRC6A, FASTKD2, HNRNPR, PRPF8, RPL12, CHERP, PTBP3, NOP14, DHX15, RBM17, LSM10, SFSWAP, DNTTIP2, RBM3, DDX46, PNN, RBM6, WDR33, SAFB, CARHSP1, HNRNPAB, LARP1B, ZNF346, MATR3, ADARB2, MTO1, RBM7, LSM14A, CNOT7, ZFP36L2, CELF5, SRP14, PATL1, NMD3, BOLL, STRBP, RPL21, DYNC1H1, PNO1, MOV10, GSPT1, NOVA1, SRSF11, POLR2B, FIP1L1, SRP72, NONO, MSI2, MRPS30, UPF3B, NIFK, RPL14, RPL7, HNRNPUL1, ZCCHC9, PCBP4, SLTM, DDX24, SRRM3, PTRH1, YTHDF1, RRP36, CPEB3, ADAT2, PHF5A, HEATR1, YARS2, SLIRP, TFB1M, KRR1, TOP1, RBM5, RPL27, SPPL2A, NECTIN3, RPL32, UNK, LIN28A, DDX23, ELAC2, KHDRBS1, PRR3, SNRPA, MRPL44, IGF2BP3, DDX21, NUDT21, PRKRA, SNRPD1, MKRN3, XRCC6, EMG1, DHX57, ZC3H14, FMR1, EIF3D, TOE1, SRSF5, SUPT6H, DKC1, NSA2, YTHDC1, DDX10, SURF6, RPL7L1, FUBP1, FBLL1, RALYL, ETF1, SRSF3, SART3, PARP1, SYNCRIP, MRPL2, EIF2S3, MRPL37, ZFR, BZW1, EIF4A1, HDLBP, CCDC9, SYNE1, HNRNPL, ZC3H13, RC3H2, SNRPN, CPSF6, FXR2, ZNF473, NUSAP1, RBFOX1, NOL11, WDR3, SPATS2, SART1, ACO1, FASTKD1, RPL36A, ZNF326, GTF3A, PNPT1, NOP2, RNPS1, MEX3A, NAF1, TRA2A, EIF4ENIF1, RPL8, RBFOX2, MTFMT, CLASRP, SRRM2, DAZAP1, LARP7, PTEN, MEX3B, PRDX1, BICC1, GFM1, CDC40, PURB, SF1, UBAP2, TRMT1L, DHX38, NOP58, SRRT, WDR46, THRAP3, SAMD4A, DUS3L, DDX49, ZC3H8, RPS7, PCBP2, CIRBP, ABCF1, ATXN2, PRPF6, ELAVL3, DDX55, CNOT1, EIF3G, NCBP1, PTBP1, IMP3, MRPS11, TIAL1, SERBP1, NAA38, UTP15, DNAJC21, TSLIG3A, HNRNPU, AQR, ZMAT3, ZC3H10, SRSF2, RPP30, LRPPRC, SECISBP2L, MBNL1, DDX51, SRRM1, PABPC3, A1CF, PPP1R10, SMNDC1, EIF4B, MRPL15, HNRNPH1, MCTS1, RPS5, PABPN1L, UTP14A, RBM12B, SNRNP70, DDX53

Column: 41467_2022_30531_MOESM7_ESM.xlsx-SpliceAI-Gene_symbol
Caption: interval (PMI), age, and donor as a repeated measure (Fig. 3a and Supplementary Data **4**)  Supplementary Data 4
Genes (2284): SCAI, SORCS1, C2orf68, PPP3CB, SLC25A33, ANKRD24, SEC63, RAD54L, CPLX1, NUDT3, ADGRB1, PDE5A, PSMF1, ING5, ENPP2, SRCIN1, CDC42SE2, GABPB2, KCNIP1, NUAK1, SLC35A1, ELMOD1, ANXA6, FLRT2, ETS2, TMOD2, ADK, ARL15, B3GAT1, ASPH, PAXBP1, UGGT2, PPP2R5A, APBB2, SLC44A5, RTN4, SLC2A13, ABAT, HGSNAT, CLIP4, PID1, ILDR2, ANKRD28, GATAD2B, FAM162A, SNTB2, SCD5, MDM4, TBC1D12, CCDC57, SSR1, FEZ2, CHMP3, SNRPN, PHF6, BRWD1, ASAP1, TRMT13, ARID4B, FYN, UPP1, ATPAF1, NMNAT2, MEIS3, MECR, IFT80, ATP8A1, NUCKS1, SEC14L5, SYT1, HMGB1, VXN, SH3GL3, NFASC, MAPRE2, RBM39, NRXN1, PLCL1, LDLRAD4, PMS2, NTM, PCDHGB5, ITPA, TTC17, ZNF652, KLC2, ZBTB43, KIF2A, ADCY2, ENOSF1, CTNND2, MAPK1IP1L, UBR1, SH3PXD2A, TRIM37, UBP1, JARID2, NXPE3, PLXNA4, ACSL3, HCN2, YTHDC2, OMA1, MTMR12, ABHD18, NSUN3, CARMIL1, DENND4A, UGT8, RICTOR, PSMB5, TCERG1L, NSF, KIF5A, SREBF2, PTGES3L-AARSD1, TDRD3, CCDC183, ST8SIA4, FANCC, NAP1L4, USP53, LUC7L, ORC2, GPR158, LYAR, CD46, CLK4, PSME3IP1, ARIH2, PLCH1, LTBP3, AKAP10, FAM81A, TENM3, GARNL3, MTHFD1L, RBM6, DST, EPHA4, EFCAB13, HMBOX1, MAP7, FBXO42, ANO5, PDE6B, RNF213, DYNC2I1, GIPC1, MAN2A2, CELF2, BLVRA, CUEDC1, FCHSD2, XPO1, MAEA, STT3A, HDHD2, CCDC6, CPSF6, FAM120AOS, SLMAP, SLC8A3, KCNT1, ADAM23, PDIA6, RCOR3, MACROH2A2, CYRIA, NASP, POLK, ACO2, MAP2, USP30, C1orf159, SESTD1, DENND1A, ZZZ3, PDS5B, CES4A, HELQ, ZNF148, ELL2, NSMAF, CCDC14, AKR7A2, MRPS6, INVS, FAM86B1, MEF2A, GPT2, WWC2, CCAR1, COG1, COMMD1, MRPS22, LNPK, GNA12, AAAS, GOLGA4, ZNF3, CAP2, SMARCA2, ANKRD52, HAT1, CTTN, DMAP1, CTNNB1, TVP23A, SUDS3, CRTC3, ATP2C1, ATF1, ATM, PCDHGA2, DSCAM, REV1, LRRC37A2, USP47, FUT9, C1GALT1, KCND3, WDFY3, NDUFB1, NT5C2, IGSF21, TAOK1, ATRN, FARP1, KPNB1, NEMF, TNKS, KDSR, GALNT2, EIF2S2, FOXO3, WASF1, ARPC4-TTLL3, DPYSL2, ZNF827, LEO1, LRFN2, GPBP1, ARHGAP1, MMP24, SART3, SOCS7, RAB3IP, SEZ6L2, AGBL4, PREPL, ZNF721, C6orf62, SEC61A2, MTR, KSR2, SPDYE5, ASTN2, CNTN2, PPIL3, COQ4, PAQR8, ATE1, MIS12, PSPH, RNF11, CACNG8, KIAA0513, GLB1L3, FRS2, LEMD2, PTPRT, WDR17, SIRT2, SUPT3H, ZNF440, SACS, DLGAP4, PPP3R1, PSEN1, PI4KA, STAU2, EXD3, GSN, PRPF6, EXOG, GNAQ, UBE2D1, PSMD12, ZNF365, RABGEF1, PTCHD4, RFC1, GPR75-ASB3, SNX32, AGPAT4, MUSK, CRLF3, TMEM41B, TRPM7, PLA2G4B, DAP3, MPRIP, PHLPP1, CLSTN1, WSCD2, NWD2, CHD5, RNF13, MSMO1, SLC25A42, KBTBD2, LDB2, STAT3, SLC35F5, PKD2, GMPS, DGKE, SCARB1, PLCB1, PPIG, GRIK1, CKLF-CMTM1, TBC1D23, AFAP1, USP42, RUBCNL, SPDYE3, GLDN, MYO1E, PCDHA1, SRRM4, CYP2J2, VIPR1, ARHGAP22, SPATS2L, TEKTIP1, GNAI1, C1QTNF2, EFNA5, UBE2R2, METAP2, DLG1, QRICH1, ARID1B, MOSMO, FUBP3, PTPRG, CNPY3, CYB5D2, INTS11, CHSY3, CAPZA2, NRCAM, CHST5, HRH1, ASXL1, LRSAM1, TCF25, CCDC7, HDAC9, FRMD5, DYNLT2B, PIAS2, ZMYM6, RAB6A, LDB3, CSRNP3, RAB40C, XKR4, NGDN, CPSF4, CKLF, RFPL1, ATP2B2, GNG2, CNTNAP2, C8orf44-SGK3, GRID2, PALM2AKAP2, GK5, TMEM235, NALCN, ME1, TIAM2, PCDHGA8, CEP295, MPDZ, SMPD4, NFATC2IP, GLOD4, TMEM163, GNB5, ERC2, STXBP3, PCDHAC2, GABBR2, GRIP1, SPI1, GRK4, IQCE, HEPACAM, FAM107B, CRK, SV2B, HNRNPLL, PHYHIP, ZNF461, AGO2, NRSN2, PCYOX1L, NAV2, MAP4K5, TUBA1B, GSPT1, NEK1, WDR27, BSDC1, TBL1XR1, MICAL2, VEZF1, TRMT10B, NSMCE2, RAP1GDS1, YEATS2, KHDRBS3, PUS1, DIPK1A, KIAA1671, MLH3, ERC1, RAB5A, HIF3A, EEIG1, IAH1, ARHGEF2, SYT14, MYEF2, MRNIP, RARRES1, NKAIN2, NDE1, ME3, CRTC1, GGT7, PPP1R37, DOCK9, WDR45B, KCTD8, CTIF, VPS54, ZNF385B, NFAT5, SORCS3, SENP7, PEDS1-UBE2V1, SPATA7, GALNT10, ROBO2, RNF168, BRINP1, CAMK2A, RAPGEF3, CSPP1, FAM168B, MEAF6, MON2, ATP5MF-PTCD1, CSTF3, OLFM3, MATR3, ZNF341, GATB, ACAA1, CCNY, TMEM178B, DOCK11, RPAP2, ATP2B1, PTPRK, ADSS2, PCMTD1, SCUBE2, PON2, FMNL2, DDHD1, TCF20, USP14, NAA25, GPBP1L1, RUNX2, BPNT2, DSCAML1, PTK2, KATNBL1, OSBPL9, PKNOX2, FYCO1, RPS6KL1, BMPER, EDIL3, PPP2R2C, YY1, SENP6, DPH7, UBE3C, POLR1B, ZNF10, GRK3, SLTM, TMEM132C, CLIP2, PTBP2, GANC, MTMR3, SERINC3, GLTP, IBTK, MLIP, AK6, KCNQ4, UBE2E2, SHISA6, PPP1R13B, TTLL7, ZNF25, PHACTR2, FAM149B1, PLPPR1, NIM1K, TRPC1, SLC35D2, PPP2R2B, ATP11B, TATDN3, CFAP36, CDC42BPA, ODF2L, CCDC85A, ANKRD36, SPOCK1, ZCCHC7, SELENON, RNF103-CHMP3, ERBB3, TMTC2, PRDM2, APBA1, NR2C1, ENDOV, PPP4R2, GALNTL6, SSB, GKAP1, LAP3, FMN1, LRP6, SLIT2, NALF1, ANAPC1, GLYR1, TENM2, BMPR2, KLHL3, ARAP2, CD164, NR2C2, EPC2, NKIRAS1, PDXK, NEIL1, STK25, PLEKHB2, BLTP3A, SDHB, GTF2H1, LRRC28, AGTPBP1, NELL2, LRPAP1, ZKSCAN3, ETFDH, PIBF1, PCDHGA1, PPP2CA, ESYT2, MARK3, MAP4, CAMLG, UBE2W, ZNF641, RTKN, LUC7L2, ACSL6, FKBP3, KCNQ5, ELN, SLC7A8, SATB2, FOLH1, ARIH1, LSAMP, ARHGAP44, CHST3, KCNIP3, NCOR1, ASPA, OSBPL1A, ATL2, RERE, PNMA2, NCOA1, KIF26B, RAPGEF5, SLC35H1, REEP3, BTBD7, MTCL1, SCHIP1, TMEM230, CYRIB, FMC1-LUC7L2, PCDHGA4, SIMC1, PLXNA2, JAZF1, DAAM2, PLPP7, VPS53, FBXL17, PPP6R3, PTPRN2, CBS, ZNF484, ANK3, FAM135B, SMCHD1, ZNF91, CEP126, DMXL1, RILPL1, VPS13C, RIF1, UBR5, MBTD1, GSK3B, ELAVL2, CLCN2, SUN1, SLC6A7, LDB1, XPC, CUL5, PDE4D, MTUS1, TRAF1, R3HDM1, FRMPD4, SPIN1, PSPC1, KAT6A, DRC4, ADCY5, TMEM132B, NBEAL1, FAR1, RNF144A, MTDH, ABR, LRRTM4, KIF3C, CACNA1G, RAPGEF6, PRKCSH, GOLGA3, SHROOM4, ATF2, APBA2, HSPD1, PRUNE2, DIABLO, MNAT1, DOCK1, SNX14, CATSPER2, RAVER1, CACNA2D3, BBS1, NKTR, ZNF559, SCFD1, MYO1D, ANKFY1, SIL1, SSH1, CNKSR3, CELF4, LPAR1, PCDHGB1, INPP1, CPEB4, NCBP3, SMYD3, UBE4B, STX2, GABBR1, HINT1, PPP3CA, DTNB, R3HDM2, ZMAT4, TUBB3, ZNF483, DNAJC5, DLGAP1, AGAP1, EIF3L, NQO2, WDR59, KCNJ6, FAT3, MMP16, C12orf76, AMMECR1, TSEN2, NUDT13, ECHDC1, SH3D19, ZNF528, SMARCC1, STXBP5L, ZSWIM7, TCF12, PDE3B, SRC, PDE8B, ABCD3, SLC27A1, PPME1, SEC23A, ZNF343, INTS8, AJAP1, STRBP, ZNF267, LSR, TAF15, DGKZ, POGZ, RAB1A, MAG, MACF1, CLVS1, ATR, STXBP6, GPM6A, PRKCB, XKR6, PUM2, SORCS2, HNRNPD, ABCB9, TUBB4A, MAP3K3, NPAS3, LINGO2, TASOR, UBE2L3, KCNAB3, NDUFS7, ZNF552, LONP2, FAM219A, KLHL42, MPV17, PCSK7, DCAF8, SERPINI1, ARMC2, SPATA6, CELA2B, FNBP1, LRP8, UBAC2, UBOX5, DIP2B, TBC1D5, DNAH10, ABLIM3, PCNX1, CDK18, LHFPL3, FEZ1, EHMT2, KCNB2, PTS, RYBP, SF1, REEP2, POU6F1, ZNF146, CPT1C, PIK3R1, USP40, NAP1L1, CCDC3, TYRO3, STAG3, HECTD4, MAST1, TACC2, FAXDC2, MAGI1, HDLBP, SORBS1, PBX1, SNX10, CLIP1, LCMT1, TET3, ARSD, ACTR5, DGKI, CNTN1, DEGS1, GPATCH8, RASGRP3, SVIL, MAPT, HPCAL1, DIS3L2, TTC1, ARMH3, FBXL4, HYDIN, SYT7, KANSL3, TTLL4, ST6GAL2, TCAIM, EPB41L2, GAD2, TNKS2, SCAF11, SLC4A7, DPY19L2, CDH10, BSN, LEPR, ASIC2, UBAP1L, NUP160, COP1, ST8SIA5, PCDHA5, FBXL16, RPIA, ESYT1, UBR2, NRP1, ATXN2, RIMS2, RNF169, MBP, KHDRBS2, ZNF696, DIP2C, PSMA3, USP28, TMEM132D, LHFPL4, CPNE9, JMJD1C, ERBIN, NPC1, NFIX, ZNG1B, P2RX7, THRAP3, TRAPPC3, AHI1, LRRC7, PTPRD, SRGAP3, RPUSD3, EML2, HMGCS1, CCT6A, ARHGAP21, ARV1, KANSL1, SLC25A12, NARF, RNF121, ABI2, SMUG1, DBR1, SLC22A25, GPALPP1, ANKS1A, YAF2, DCLK1, ATOSA, MOK, ATP11A, IFT56, CSMD1, PCBP2, SS18, U2AF2, FBXO10, STXBP1, TIMP3, TPD52L2, CDKL3, HM13, CLCC1, SH3KBP1, TMEM170A, MYO10, UNC13A, SNW1, PAM, RPE, TOP2B, C17orf67, TTC13, GAPVD1, RBL2, HYCC2, RB1, CAMK1G, SOX5, MICAL3, ITCH, MBD2, TMEM108, GBF1, KMT5B, GPAT4, KCND2, KAT2B, RNF10, AMD1, LYPD6, FBXL20, ABCC5, FXR1, ZNF644, ZNF804A, LSM11, TOP6BL, ANKRD11, MROH1, WASHC5, MORN4, EPS15L1, PANK3, SLC5A11, PLLP, VPS4A, CSNK1A1, KCNQ2, AFF3, MYSM1, ZNF292, TJP1, EML5, GRK6, LATS1, TMEM63A, RALGAPB, SORL1, CLIC4, MIGA2, FGF12, ADAMTS17, POMT1, GRM7, GRM5, CADPS, PMF1, PHC3, CABIN1, MYO18A, ANKRD18A, SNF8, DOCK4, OGDH, RYR2, CNTNAP3, ATP1B3, CENATAC, LRRC4C, VPS35L, IFIT3, SHISA9, STRIP1, GRIA1, SLC39A10, SLC47A2, ARFGEF3, PTPRM, UBE2V1, MBNL1, NR1D2, SLC2A3, RHBDL2, VEZT, CRMP1, SUMO1, AFF4, CDH20, BTBD10, RDX, CPSF7, KANK1, PLEKHA1, SULT1A1, CUL4B, ARHGAP23, CORO2B, EXOC6B, UNC5D, CBY1, FOCAD, WHRN, FER, CLHC1, NCR3LG1, GFPT1, CHURC1-FNTB, FHOD3, MEF2C, GYS1, CHN1, ARFIP1, HERC3, ASB3, RNF24, RBFOX1, KANSL1L, AUTS2, ZNF865, TRAF3, OTUD4, HOMER1, TRIM2, ACADM, PTPN13, B3GNT5, C3orf49, MSANTD2, HACE1, ZFR, RNF157, POLN, OSGEP, FAM171A1, DNER, CNOT9, CFAP20, IPPK, GALNT18, HECW2, UBE2K, ZEB1, MAP3K5, ADGRB3, KIF13A, DOCK3, IP6K1, DROSHA, SLC1A4, ERBB4, TNRC18, CLASP2, ATRNL1, TULP4, BTRC, GPC1, MMP17, ST3GAL6, PLA2G4C, RAB30, PDE1C, ADARB2, ADHFE1, FBXL7, SLC38A11, PANK2, NLK, ZSCAN31, MCTP1, DMXL2, TMED5, SIN3B, CABP1, PAPPA, SULT4A1, PTPN9, ORC3, ANKIB1, KLHL24, MON1A, IST1, TARBP1, TANGO2, HLTF, ZNF573, CIT, CFAP126, CTNNAL1, TCTN3, CHTOP, PCDHA8, DENND5A, CRBN, NCAM2, PBRM1, GALNT17, REV3L, ATP8B2, ZNF431, ADAM9, DLC1, CDH9, SPNS2, ICA1L, CSAD, ABHD2, ZBTB7A, KIAA1217, ADAM17, PSME4, CHM, TNRC6B, NLGN1, RFFL, EIF3K, CNDP1, CEP70, CRHR1, SETDB2, DEPTOR, LRRC37B, PPM1A, SLC20A2, MICOS10-NBL1, TRAM1, SLC8A2, PPP1R16B, ZNF26, UROS, GNB1, MTHFR, FAHD2A, TBC1D30, GAD1, ZBTB20, DCAF5, CHADL, CEP170, FRMPD1, ATP2A2, SPRED2, RIC1, YY1AP1, OSTM1, ANGPTL2, HCN1, PPM1B, IFNGR1, MAP1B, GRIN2B, SECISBP2L, CDH13, GRIN2A, KATNIP, PCDHGA3, PHIP, TRIM33, INTS10, ANO3, DMTF1, NKAPD1, FDFT1, CRYM, H2AC6, GCNT1, SPRED1, HTT, SAMD12, FXYD7, PKD1, AP1G1, CEP43, PDS5A, AP2B1, MAN2A1, SLC25A27, KYAT1, PDE8A, CACNA1B, VPS13A, JDP2, APPBP2, PIP4K2A, EPN2, ATAD3B, SELENOO, CCSAP, TRAP1, SMURF1, DOCK5, ATP6V1A, CHPT1, SORT1, UPF3A, CDC14B, ADGRL3, SNX1, CCSER2, ARHGEF7, QTRT1, HIPK2, ATP1B1, ARHGEF12, AGO4, ROBO1, MICU1, DFFB, DCLK2, BRINP3, MEGF9, PEX1, CMIP, IL1RAPL1, PTPRE, CDC42, DAGLB, NINL, USP9Y, TSLIG1, MEMO1, YJU2B, NODAL, SHOC1, CTNNA2, AMN1, ZNF385D, GGA2, BDH1, PLD3, SGCZ, CCDC136, SDK1, PCDHA12, PLSCR1, HSPA12A, THRA, TBCK, LRFN5, CPE, WDPCP, RESF1, FKBP11, PDE1A, KLHDC3, NPM2, FOXK2, MAP4K4, CCDC88A, RHOBTB1, SETD3, UTY, PRRC2C, RAD52, LRRFIP2, MYT1L, MOG, HECTD1, SYMPK, HS3ST4, CTNNA3, GHITM, PCP4L1, CLOCK, ANKRD36B, CHD7, ZCCHC17, C19orf12, ATP5MC2, ZC3H14, SLC12A5, LRRN2, AMBRA1, SNTG1, SLCO1A2, GOLM2, MTUS2, MKLN1, OTUD7A, SOBP, VPS52, FLCN, GRIK2, PLEKHG3, ZNF506, RNF220, MSANTD3-TMEFF1, FLT3, INO80C, PKP4, BPTF, GPI, CRYBB3, NBPF3, PLXDC2, PPP1CB, STX1B, NRF1, SPOCK3, KCNC1, PRICKLE2, DNAAF9, CSTPP1, CRACDL, RPL34, DENND1B, CYP27A1, TAF2, ANKRD13A, NPHP4, EXOSC10, LRP1B, KCNH8, CGREF1, VPS26A, SGMS1, DCAKD, ZNF626, TRIM27, UNC80, DNMT1, TMEM14A, HNRNPC, HHIP, NCKAP5, TNRC6A, NEK4, ADNP, SLC8A1, AFMID, NAE1, ZNF410, FNIP1, FNBP1L, PFKP, CTDSPL, ZNF846, HSD17B12, SLC25A16, ZNF586, IFNAR2, TF, TTLL3, PCNT, RASAL2, ZNF559-ZNF177, DDX55, WASHC2C, ABHD17B, NEGR1, RARS2, ROCK2, ABCB10, POLR3A, MAN1C1, ARFGEF2, SGSM1, UCKL1, WIPF1, PCDHGA6, RAB3C, CIRSR, ELOC, CHFR, SNAP25, NSD1, PDE7A, IL6ST, CCDC18, CNOT2, BIRC6, CALM2, TMTC4, ACYP2, CATSPERG, KRAS, KCTD16, RORA, PHC2, OSBP2, SPHKAP, CPNE2, PCDHA2, KIF3B, CDK5RAP1, RSF1, OPCML, CHD9, RPL7L1, NDRG4, ANAPC5, RALGAPA1, HERC4, FBXL13, FA2H, TFAP2E, ITSN1, TADA2A, ANKRD13C, HSF4, ITSN2, PGAP2, ZNF536, NEK10, QKI, CANX, MPP1, HIP1, DYNLL1, SETD2, GPSM2, FRMD4B, GALNT13, PPP1R12A, EFR3B, SFXN4, PLXNA1, CNR1, DCUN1D4, INPP4A, RAP1GAP2, ZNF704, CACNB4, ULK2, RASAL1, SLCO3A1, LIN52, EP300, BCAS3, RBM11, ANKRD10, NTRK3, CDK13, SCAF8, KLF7, NPAS1, ABHD6, FN3K, PCYT1A, ZBTB38, BICDL1, TCTN1, LHX2, PACRG, KLHL22, DOCK10, TMEM254, WDR26, SCAMP5, CNRIP1, BCO2, ZNF655, RTN4RL1, SOS2, TMEM50A, SGPP1, LRRC8C, RTCA, FUT8, TNPO3, FCHO1, PAK1, SLC13A4, GRM3, LAMB1, TAOK2, KLHDC1, ABCA5, COQ6, MYO5A, ZNF391, ZSWIM5, PCMT1, KDM4A, ZNF138, HEATR5A, CNTN5, ACTN1, SLC6A17, HELZ, P4HA1, CDK17, NDUFV3, PRAP1, ZNF346, TIAM1, ARAP1, YBX1, MAP3K2, TECPR1, IDUA, TMEM62, CDK19, NETO2, PPA2, GLMN, TANC2, RFTN2, MDGA2, HUNK, SKIC8, NDFIP1, PSMD7, PHACTR1, VAPA, AKAP7, MTG2, SPG7, DNAJC5G, SLC4A8, PRKAG2, JMJD7, WDR33, ERGIC1, SLC44A1, KMT2A, MAL, RAPGEF2, IPCEF1, SEZ6L, FAM3C, MMS19, STRN, ADGRL1, MRPS27, ARHGEF4, PAAF1, RAPGEF4, PIK3C2B, PLEKHM3, SNURF, TMEM234, TRMT9B, RC3H1, DYNC1I2, PTPRZ1, LCA5L, ATP10B, ZNF154, PCDHGA7, LZIC, RB1CC1, ANO10, TRAPPC9, ZYG11B, L3MBTL4, LCOR, CARD19, HS6ST3, VAV2, CTPS1, CACNG3, NAPB, SEMA4B, ANKMY2, CACNG4, NR3C1, ICA1, MSH6, RGPD8, ZDHHC9, MKNK1, UQCC1, EML4, PRKCA, CDKAL1, NSD3, SYCP2, SSBP2, NLGN3, ARNT, RASA2, CALU, MACROD2, SPTBN4, TM7SF3, A1BG, ZFYVE28, PAK3, TAFA1, NOL10, SLC35F3, FNDC3B, PAN3, SERINC5, DYNC1H1, BRSK1, PCDHA7, ELAVL3, TRRAP, CHRM3, ANKS1B, PCDHA13, CC2D2A, MINDY2, ZFYVE9, MYRIP, PCCA, GOLGA1, PPFIA2, TAOK3, ITGAV, OBSCN, TM2D1, SIRPA, GABRB1, CA10, PCNP, FAF1, N4BP2L2, ABTB3, NHS, WDR7, CELF1, FRMD4A, GOSR1, UIMC1, RASGRF2, LIMCH1, HS3ST2, SLC35F1, PTEN, BBS5, LMAN2L, RAP1B, PWWP2A, ST18, MIB2, GTF2IRD2B, OGA, GIT2, TRHDE, EPHA6, PRICKLE1, TBC1D2, TRIO, CABYR, PXK, PCDHAC1, CADM2, PRPF38A, ATF7IP2, YIPF4, PRKG1, KCTD13, MAPK8IP3, GRIA2, SNX3, BDP1, CDC40, RPS10-NUDT3, GNG7, ZNF280D, ARL2BP, ING4, MYL6, COLQ, RAB11FIP3, SYNJ2, RFX7, ZNF783, UBE3A, PSAP, UBA1, MCF2L2, DLG2, NRSN1, RNF130, KAZN, KRCC1, ZNF286A, SPAG9, C4BPA, CBR4, KCNIP4, INTS2, INTS3, SOS1, KPNA1, NBL1, ARHGAP35, LRRC4B, VWC2, SLIT1, MSRA, GAB1, ACSF3, IDH3A, SETD7, SPG11, ANKLE2, FAIM2, CAAP1, COBL, PAK5, OSBPL6, VPS8, ATF7, TRNT1, SYN3, SLF2, EPS15, ZFR2, RASA1, FASTK, CADPS2, CHCHD10, ATP1A3, MASP2, ARMC9, TMEM144, STAM, BIVM-ERCC5, ANO4, TXLNG, CHKA, XYLT1, SRPK2, STOX2, SLC7A6OS, MAGI2, ZNF708, GRIK3, MFN1, DMD, IQCJ-SCHIP1, MYO9B, CERCAM, RSRC2, PCNX2, CALY, CAB39, RABL2A, CACNA1A, TENM4, DNAJC10, EIF2S3, MLXIPL, PRPSAP1, DNAJC7, ZNF638, PRPF39, RANBP10, HEATR1, GPLD1, FBLN7, VRK2, GPATCH4, PLAAT3, PSMB1, EPB41, APP, ZMYND11, SHTN1, FRYL, CPNE3, INTS6L, DYNC2LI1, MTA1, EIF4B, VPS36, PCDHA10, RER1, ELF2, STX18, CSMD3, LHPP, ADGRL2, HECW1, ZHX2, CAMTA1, SP3, SPTAN1, DDX50, YWHAZ, ASTN1, PPM1E, SLC12A9, SPTBN2, EML6, CYP2U1, BTN2A1, ABCD4, KCNMA1, RTF1, SSH2, ATCAY, TNPO1, DYRK1A, EXT1, TANGO6, NEDD4L, MLLT10, PCDHA4, WNK1, NAA20, LRP4, UNK, SZT2, PEX5L, PRPF40A, TMCC1, ABCB8, HS2ST1, SMARCAD1, EIF3I, ZSCAN30, CTCF, MAPK14, WASF3, ELFN2, SLC12A2, HOOK1, ANXA1, KLHDC2, NUP98, LRP11, NXPH1, SARNP, RUFY2, GSTO2, PCDHA9, B3GALNT2, SPATS2, PRRT1, SGK3, STRN3, FAM193B, CHD1, CDH18, CDK5, MAPK10, CLSTN2, TAFA2, FOXN3, CNNM1, ANKRD17, ANK1, SYNDIG1, LARS1, PLEKHA6, NRG3, TECPR2, MAP7D2, MTURN, ADCY8, ZNF84, RPGRIP1L, NCKAP1, DNM3, OCIAD1, DIP2A, CNKSR2, MYO6, C6orf89, PARN, PHTF1, LNX1, SBF2, RABGAP1L, RPS6KB1, HNRNPR, SIRT1, PRKACA, CBFB, PHF14, TASOR2, INTS13, KCNH3, FKTN, PPM1L, RPS6KA2, GLS, DLGAP2, MAP7D1, COL4A5, PLD1, RPP14, TRIP4, ADCYAP1R1, HP1BP3, AARSD1, PICALM, INTU, GTF2I, SRSF10, RBPJ, UBE2D3, BLTP3B, TTBK2, DAPK1, FBRSL1, CBFA2T2, CCDC92, PTCD3, SHANK3, BMERB1, DOK6, KXD1, ITFG1, SASH1, NUP133, ZFY, LRCH3, C9orf85, TRAPPC12, USP34, HPRT1, PCLO, WDR20, ADORA1, DYNLRB1, ZNF804B, GNAZ, NEK11, HDAC5, NDEL1, TTC33, RNF170, BCL2L2-PABPN1, KIAA1755, ZNF700, YWHAG, KIF13B, SFSWAP, STX3, POM121, TRIM9, SIK3, TRNAU1AP, NME5, SNED1, UBXN2B, BBS7, AVL9, INPP4B, WWOX, PTPRJ, CCDC25, KMT2E, PCDHA3, PLEKHA5, OXR1, GLG1, GRIA4, LARGE1, MTMR7, MAP2K5, EEIG2, PNISR, UBE2H, ATP9A, ENOX1, IDS, CKAP5, CFAP70, USP54, KIF1B, TMEFF1, CC2D1A, MAPK1, OPHN1, DTD1, EPHA10, DCAF6, STX12, PLCL2, SNX27, KCNB1, GULP1, PCDHGB2, PRKAR2B, ADAMTS19, MTFMT, SLC39A11, PRKACB, GRID1, DDX46, RUFY3, NRIP2, ZNF33B, IGF1R, DMTN, ARB2A, ZNF382, PREX1, MAP4K3, MCM3AP, NENF, LRRC49, JMJD7-PLA2G4B, PNPT1, GPRC5B, RFX3, CACNB2, STXBP5, PMF1-BGLAP, KIAA0232, IGSF9B, LMTK2, UBASH3B, PDPK1, CCNYL1, NBEA, MCC, LARP1B, MYH10, FRAS1, RIT2, FAM168A, CACNG7, CNNM3, LNPEP, LRPPRC, MBOAT2, ZC3H8, LYST, SPIRE1, USP4, RALYL, FADS1, NPLOC4, MICU2, FBXL5, TSPAN5, AK3, RIMS1, RMC1, FUT2, FUBP1, C11orf58, TXNL1, SERGEF, RBX1, HDAC4, ZNF347, TMED8, MTCH1, PITPNC1, TMEFF2, CDH12, LRRC1, RTN3, LPGAT1, ARHGEF3, MED13, KMT2C, DPP6, CTNND1, SMC1A, NRXN3, TRAPPC6B, DPYD, HARS1, CLMN, DPP10, ABCC8, GRIK5, PSMA5, CYP17A1, ATF7IP, PGS1, BIVM, MRTFB, ATG13, PCDHA11, PIEZO1, UNC79, SNPH, CMC2, POLG2, TAF1, LANCL1, SLC25A36, FAM221A, SH3GL1, PTN, PCDHGB4, PCNX4, ZNF160, MAML1, IGSF3, YPEL2, ST6GAL1, TMEM165, UBR3, CUL9, HERC6, PEX3, SCARB2, ATP6V1D, PCDH9, RGS7, SLC30A9, BTBD3, ARNT2, MPHOSPH8, PAFAH1B1, KAT8, LYPD6B, MAST3, MTCL3, ROCK1, AAK1, GAP43, FTO, RAB7A, ACTR10, NETO1, SLC10A7, USP31, NFE2L2, SMARCA5, OXSR1, DNM2, ATP8A2, GCFC2, NF1, EPG5, ST3GAL3, PDXDC1, AKT3, PPP6R2, MAP6D1, LRRTM3, MVB12B, CD22, MGAT1, TENT2, DENND2B, KCNK1, PLEKHH1, ZNF672, COPS4, ZNF83, PPP5C, RALGPS1, KCNQ3, ENOPH1, FAR2, RNF114, TMEM120B, ZMYM4, ZNF333, CDKL5, TRPS1, GOPC, FAM120B, VPS29, FASTKD5, CLSTN3, TTC39C, GABRB3, SERPIND1, KIRREL3, CAMK1, ALG6, PRKCE, IGSF8, FERMT1, KNDC1, CPNE1, TSPAN13, UCHL1, RBM5, GABRB2, PTPN18, CDK10, SELENOT, RHD, KCTD1, NRXN2, KIDINS220, MARK2, ACOT8, SGIP1, FBXW4, KLHL23, CACNA1D, CCM2L, DPH1, ENTPD6, FGF14, UBE2B, TMEM169, SLC24A2, BRF1, DAPK2, CCSER1, PPP3CC, UBQLN1, RTN1, RBFA, SCN3B, AK5, GTF2IRD1, GUCY1B1, CAPRIN1, PRKCI, GALNT11, KCNC3, KCNIP2, STK40, COPE, ELOVL5, SESN1, ZNF316, ABLIM1, ARRB1, RPH3A, EFHD1, PRKRIP1, KLC1, VSNL1, IMMP2L, EXOC4, HERC1, SANBR, SH3BGRL2, RASGRF1, RGS6, PDHX, PELP1, IFNAR1, UBA2, TMEM67, AOPEP, BAZ2B, ZDHHC21, LPIN1, CCDC122, LRRC8D, PCDHGA5, ELMO1, IQGAP1, ANKH, SPECC1, IQCB1, SYCP3, LRRC34, ADD1, PDE4B, DYNC1LI1, KCNC2, PKM, ARHGEF18, INPP5B, TRANK1, SERHL2, SLC2A11, CACNA1C, DHDDS, DRC2, TNRC6C, ST8SIA1, MAST2, ERGIC3, KLC4, TOM1L1, ARHGAP26

Column: 41467_2022_30531_MOESM8_ESM.xlsx-Putative_novel_recoding_events-Gene
Caption: conservation relative to sites in other genic regions (Supplementary Fig. 8 and Supplementary Data **5**)  Supplementary Data 5
Genes (110): CRELD1, ATXN3, ZNF469, ELN, SLC5A3, PACRG, PREX1, EIF4G1, MFN1, SPECC1L, KDM4B, PDPR, TIMM23B, DNAH1, NIPBL, SLAIN1, ZNF304, CSNK2A1, ELAPOR1, HES4, ARHGEF1, KCNC3, TUBGCP6, PPFIBP2, AP1B1, HYDIN, SYN2, ZNF623, BRSK2, PCNX3, RNF213, NTNG2, PVR, ARMC9, RERE, PTK2, TAS2R46, TAS2R43, SNX2, ARL6IP4, GVQW3, PLCL2, CLASRP, RGPD4, ADAMTS19, MYH7B, ZNF595, ATM, HIVEP1, AIP, ANKRD18A, ENTPD6, PARP3, RNF40, TTC13, DOCK5, ZNF141, NLK, R3HCC1L, ZDHHC11, APOL2, LRRC37A3, HECW1, CDK13, HFM1, CKAP2, HEMK2, MCPH1, TBC1D17, ZNF397, TSPYL2, MLH3, RIF1, LYAR, CACNA1C, GOLGA8B, CACNA1D, EML4, RAPGEF3, ULK1, ADAM20, SPDYE3, MICAL3, MIA3, TRMT9B, TF, KIF3C, MCC, PDCD7, MYEF2, SLC9A3, WDR13, SON, DGKI, PVRIG, TRIO, SLC41A3, ZMAT1, GOLGA8A, RIOX1, SIRPA, ATAD2B, NACAD, EEF2K, GPRIN1, PPP4R3B, OPTN, CLCN6, TAS2R31, ADAR
